Source: Rummagene, which extracts columns of genes from supplementary tables. Genes are given as human symbols even where the study used another organism, and not in the table's order.

Genes (336): ACTA2, ACTB, ACTG2, ACTN1, ACTN4, ACTR3, ADIRF, AGT, AKAP1, AKAP12, ALDOA, ALDOC, ANAPC16, ANGPT2, ANGPTL4, ANTXR1, ANXA6, AOC3, AP3S1, ARHGEF25, ARL6IP4, ARLN, ARPC1A, ATP1A2, ATP2A2, ATP5F1A, ATP5F1E, ATP5ME, ATP5MG, ATP5MJ, ATP5MK, ATP5PF, ATP5PO, B3GNT2, BAG1, BCAM, BRK1, BTF3, C11orf96, C12orf75, C1QTNF1, CABIN1, CALM1, CALM2, CALM3, CAMK2G, CAMTA1, CAP1, CAP2, CAPZA2, CASQ2, CAV1, CAV2, CAVIN1, CAVIN3, CCDC107, CCDC3, CCN5, CD151, CD9, CDH13, CFL2, CHCHD10, CHMP4A, CHURC1, CNN1, COL14A1, COL18A1, COMMD6, COX14, COX17, COX20, COX5B, COX6A1, COX6B1, COX6C, COX7A1, COX7A2, COX7B, COX7C, COX8A, COXFA4, CPE, CPED1, CRIP1, CRIP2, CRYAB, CSDC2, CSDE1, CSRP1, CSRP2, CYFIP2, DBI, DES, DMPK, DSTN, DYNLT1, ECH1, EDNRB, EEF1A1, EFHD1, EIF3H, ELOB, ENTPD1, EPAS1, ESAM, ESD, EZR, FADS3, FAU, FHL5, FIS1, FLNA, FLNC, FOXS1, FRZB, GALNT16, GAPDH, GGTA1, GPR20, GPRC5C, GSTP1, H2AJ, H2AZ1, HACD1, HCFC1R1, HES4, HEY2, HIF1A, HINT1, HSPB1, HSPB7, ID4, IGFBP5, IGFBP7, ILK, IRAG1, ISYNA1, ITGA7, ITIH3, JAG1, JAK2, JPH2, KANK2, KCNA5, KCNAB1, KCNMB1, KRT18, LDB3, LIMS2, LMOD1, LPP, LRRC32, MAP1B, MAP3K20, MAP3K7CL, MAP7D3, MCAM, MEF2C, MFGE8, MGLL, MGST3, MICAL1, MOB2, MPRIP, MRPL33, MRPS6, MSRB3, MT1A, MT1E, MTHFD2, MUSTN1, MYH11, MYL6, MYL9, MYLK, MYOCD, MYOZ1, MYRFL, MZT2B, NAA38, NACA, NDUFA1, NDUFA13, NDUFA5, NDUFB1, NDUFB10, NDUFB2, NDUFB4, NDUFB7, NDUFB8, NDUFB9, NDUFC1, NDUFS5, NEDD8, NET1, NEXN, NIBAN1, NOL3, NRGN, NTF3, NTN4, NTRK2, NTRK3, OAZ2, PACSIN2, PARM1, PBXIP1, PDGFA, PDK4, PDLIM3, PDLIM5, PDLIM7, PFN1, PFN2, PGM5, PHLDA2, PLAC9, PLN, PLP2, PLS3, PPIA, PPP1R12A, PPP1R12B, PPP1R14A, PSMB6, PTK2, PTMA, PTP4A3, RAB20, RAD23A, RALY, RAMP1, RAP1A, RASGRP2, RASL12, RASSF3, RCAN2, RERGL, RGS16, ROCK1, ROMO1, RPL10A, RPL14, RPL15, RPL18, RPL21, RPL22, RPL23, RPL23A, RPL24, RPL27, RPL27A, RPL31, RPL34, RPL36AL, RPL37A, RPL38, RPL41, RPL5, RPL6, RPL7, RPL9, RPLP1, RPS10, RPS14, RPS16, RPS21, RPS25, RPS26, RPS27, RPS27A, RPS27L, RPS3A, RPS4Y1, RPS6, RSL24D1, RSU1, SBDS, SBSPON, SELENOM, SELENOW, SEPTIN7, SERPINI1, SGCA, SH3BGR, SH3BGRL, SIVA1, SKP1, SLC25A3, SLC25A4, SLC38A1, SLIRP, SLMAP, SLX9, SMOC2, SMTN, SNCG, SNRNP25, SNTA1, SNX7, SOD1, SOD3, SORBS1, SORBS2, SPARCL1, SPEG, SUN2, SVIL, SYNPO2, TAGLN, TBC1D1, TGFB1I1, TGM2, THSD4, TINAGL1, TLN1, TM4SF1, TMEM106C, TMEM38B, TNNT2, TPM1, TPM2, TPPP3, TSPAN2, UBA2, UBL5, UNC45B, UQCR11, UQCRB, UQCRQ, USP2, WDR1, WFDC1, YBX1, ZFYVE21
Column: NIHMS1624031-supplement-1624031_Supp_Tab4.xlsx-Cluster_25-Airway_Smooth_Muscle
Caption: SCN7A and glutamate receptor GRIA1 suggest alveolar fibroblasts are excitable cells with glutamatergic input (**Supplementary Table 4**)

Genes (2149): A4GALT, AAMDC, AARSD1, AASDHPPT, ABHD12, ABHD17A, ABHD2, ABHD4, ABTB1, ACAP1, ACIN1, ACOT1, ACOT11, ACOT13, ACOT2, ACOT9, ACP6, ACSS2, ACTA2, ACTB, ACTG2, ACTL6A, ACTN1, ACTR3, ACVR2B, ACYP1, ADAM19, ADAM9, ADAMTS5, ADARB1, ADCY5, ADGRL3, ADK, ADPRHL1, ADRA1D, ADRA2C, ADRB1, ADRM1, AEBP2, AEN, AGBL5, AGO1, AGPAT2, AGPS, AGT, AHCY, AHNAK, AHSA1, AIF1L, AIFM1, AIFM2, AIMP1, AK1, AK3, AKAP1, AKAP10, AKAP11, AKAP6, AKAP8L, AKT1, ALAS1, ALDH1A2, ALDH3B1, ALDH4A1, ALDOC, ALKBH4, ALKBH7, ALS2CL, AMIGO2, AMZ2, ANAPC11, ANAPC15, ANAPC16, ANAPC4, ANAPC7, ANGPT1, ANGPT2, ANGPT4, ANKAR, ANKFY1, ANKH, ANKIB1, ANKRA2, ANKRD13D, ANKRD35, ANKRD40, ANP32A, ANP32B, ANTXR1, ANXA11, ANXA6, AOC3, AOPEP, AP1G1, AP1M1, AP3D1, APBB1, APC, APEH, API5, APIP, ARB2A, ARFGAP1, ARFGEF1, ARHGAP1, ARHGAP10, ARHGAP17, ARHGAP29, ARHGAP35, ARHGAP44, ARHGAP5, ARHGDIA, ARHGEF10L, ARHGEF25, ARHGEF6, ARHGEF7, ARHGEF9, ARID2, ARIH1, ARL10, ARL13B, ARL14EP, ARL16, ARL2, ARL3, ARL8B, ARLN, ARMC1, ARMCX3, ARNT2, ARPC1A, ARPC4, ARPC5, ARPP19, ARRDC2, ARSK, ARTN, ARVCF, ASB1, ASB13, ASB8, ASH1L, ASH2L, ASL, ASPA, ASS1, ATAD5, ATG12, ATG13, ATG14, ATG16L2, ATG3, ATM, ATN1, ATOH8, ATOX1, ATP10A, ATP11B, ATP1A2, ATP1B1, ATP2A2, ATP5F1D, ATP5F1E, ATP5MC1, ATP5MC2, ATP5MC3, ATP5ME, ATP5MF, ATP5MJ, ATP5MK, ATP5PD, ATP5PF, ATP5PO, ATP6V0E2, ATP6V1F, ATP6V1H, ATP8B1, ATPAF1, ATPAF2, ATRX, ATXN1, AUH, AURKAIP1, AXIN2, B3GALT6, B3GNT2, B4GALT7, B9D2, BABAM1, BAG1, BAG4, BANF1, BAP1, BAZ1B, BAZ2A, BBLN, BCAM, BCAP29, BCAR3, BCAS3, BCAS4, BCL2L1, BCL7C, BCL9, BCOR, BCS1L, BICD2, BICRAL, BLCAP, BLVRB, BOD1L1, BORCS8, BPTF, BRAT1, BRD10, BRD8, BRI3, BRIX1, BRK1, BRSK2, BSCL2, BTBD6, BTC, BTF3, C11orf58, C11orf68, C12orf57, C12orf75, C15orf40, C15orf61, C19orf53, C1QTNF1, C1QTNF7, C1orf122, C1orf198, C1orf35, C22orf39, C2CD2, C2CD3, C3orf70, C5orf24, C6orf89, C8orf82, C8orf88, C9orf72, C9orf78, C9orf85, CABIN1, CABP1, CACNA1H, CALCOCO1, CALCOCO2, CALCRL, CALD1, CALM1, CALM2, CALM3, CAMK1, CAMK2G, CAMTA1, CAP1, CAP2, CAPG, CAPN1, CARNS1, CARS2, CASC3, CASQ2, CAV1, CAV2, CAV3, CAVIN1, CAVIN3, CBFA2T3, CBFB, CBX1, CBX5, CBX6, CBX7, CC2D2A, CCDC102A, CCDC107, CCDC124, CCDC14, CCDC25, CCDC3, CCDC50, CCDC66, CCDC69, CCDC71, CCDC85B, CCDC88A, CCDC92, CCN5, CCND1, CCND2, CCNI, CCPG1, CD151, CD9, CDC27, CDC37L1, CDC42EP3, CDC50A, CDC73, CDH13, CDH6, CDK11B, CDK18, CDK2AP2, CDK6, CDKAL1, CDKN1B, CDKN2C, CDPF1, CDS2, CEBPZOS, CENPB, CENPX, CEP104, CEP164, CEP192, CEP68, CEP89, CERK, CERT1, CFAP68, CFAP97, CFL2, CHCHD2, CHCHD3, CHCHD5, CHD2, CHD6, CHLSN, CHM, CHMP2A, CHMP2B, CHMP3, CHMP7, CHRAC1, CHRD, CHTF8, CHURC1, CIAO1, CIB1, CIC, CIMAP1B, CIRBP, CIRSR, CISD2, CITED4, CKMT2, CLASRP, CLCN6, CLHC1, CLIP3, CLK3, CLMN, CLN5, CMC1, CMPK1, CMSS1, CNDP2, CNN1, CNOT11, CNOT7, COA4, COA5, COL4A5, COL4A6, COMMD10, COMMD4, COMMD6, COMTD1, COPB1, COPRS, COPS2, COPS9, CORO1B, CORO6, COX11, COX14, COX17, COX5A, COX5B, COX6A1, COX6B1, COX6C, COX7A1, COX7A2, COX7B, COX7C, COX8A, COXFA4, CPE, CPED1, CPLANE1, CPM, CPNE2, CPNE3, CPSF2, CPT1A, CRBN, CREBRF, CRIM1, CRIP2, CRIPT, CRNKL1, CRYAB, CRYZ, CRYZL1, CSDC2, CSDE1, CSNK2A1, CSRP1, CSRP2, CSTF1, CSTF3, CTBS, CTC1, CTDSPL2, CTF1, CTNNB1, CTNNBL1, CUL1, CUL5, CWF19L2, CX3CL1, CXCL12, CXCL16, CXXC5, CYB561A3, CYC1, CYFIP2, CYP4X1, CYSTM1, DAAM2, DAB2IP, DACT3, DAG1, DAZAP1, DBI, DBNDD2, DBT, DCAF16, DCAF5, DCAKD, DCLRE1C, DCTN3, DCTN5, DCTN6, DCTPP1, DCUN1D1, DCUN1D4, DCXR, DDAH1, DDB2, DDI2, DDR2, DDX10, DDX19B, DDX23, DDX42, DDX50, DDX59, DEK, DES, DESI2, DGCR6L, DGCR8, DGKD, DGUOK, DHDDS, DHODH, DHX15, DHX40, DHX8, DHX9, DIAPH1, DIAPH2, DICER1, DIDO1, DIXDC1, DLD, DMAC1, DMAC2L, DMD, DMPK, DMWD, DNAAF9, DNAJB2, DNAJC19, DNAJC21, DNAJC5, DNAJC8, DNAJC9, DNAL4, DNMT3A, DOCK11, DOCK7, DOK6, DPM3, DPP8, DR1, DRAP1, DSTN, DTNA, DTX3, DTYMK, DUSP22, DUSP23, DUSP7, DUT, DVL2, DVL3, DYM, DYNC1I2, DYNC1LI1, DYNC1LI2, DYNC2H1, DYNLL1, DYNLRB1, DYNLT1, DYNLT3, DZIP1, E4F1, EAF1, ECHDC2, ECI1, ECRG4, EDEM2, EDEM3, EDF1, EDNRB, EEF2, EFCAB14, EFHD1, EHBP1L1, EID1, EID3, EIF1AY, EIF2AK2, EIF2B2, EIF2B3, EIF3CL, EIF3D, EIF3G, EIF3H, EIF4B, EIF4EBP2, EIF4H, EIF5AL1, EIF5B, EIF6, ELK4, ELN, ELOB, ELP5, EMC4, EML2, ENAH, ENDOD1, ENPP4, ENTPD1, ENY2, EPAS1, EPS8, ERC1, ERCC6L2, ERH, ESAM, ESF1, ETFA, ETFB, ETFDH, ETV6, EVA1B, EXD3, EXTL3, EZR, FABP4, FAHD1, FAM111A, FAM120A, FAM13C, FAM168B, FAM174C, FAM217B, FAM222B, FAM228B, FAM32A, FAM50A, FAM50B, FAM89B, FARSA, FASN, FAU, FBLIM1, FBRS, FBXL15, FBXL22, FBXL3, FBXL7, FBXO21, FBXO22, FBXO32, FBXW4, FBXW7, FCF1, FCHSD2, FGF13, FGF2, FHL2, FHL3, FIP1L1, FIS1, FKBP1B, FKBP2, FKBP4, FKBP8, FLNA, FLNC, FLYWCH2, FMC1, FMNL3, FOXC2, FOXK2, FOXL1, FOXN2, FOXRED1, FOXS1, FRA10AC1, FRMD1, FRY, FRYL, FRZB, FST, FTH1, FUBP3, FUZ, GAB2, GADD45G, GADD45GIP1, GAK, GALNT1, GALNT16, GAMT, GAPDH, GBP2, GCDH, GDF7, GEMIN6, GFER, GFOD1, GFOD2, GFRA1, GGCT, GHDC, GHR, GIGYF2, GIT1, GIT2, GLO1, GLP1R, GLRX2, GLTP, GM2A, GMCL1, GMDS, GMPPA, GMPR, GNA11, GNAL, GNB1, GNB2, GOLGA4, GOPC, GPALPP1, GPATCH8, GPBP1L1, GPC6, GPM6B, GPR161, GPRC5C, GPS1, GRB10, GRHPR, GRK5, GRP, GRPEL1, GRTP1, GSTM1, GSTM4, GSTP1, GSTT1, GTF2F1, GTF2H5, GUCY1A1, GUK1, H1-0, H1-10, H1-2, H2AJ, H3-3A, H4C3, HAAO, HACD1, HACD4, HADHA, HAPLN2, HAPSTR1, HARS2, HAUS2, HBS1L, HCFC1R1, HCFC2, HDGFL2, HDHD3, HECTD2, HECTD3, HEMK2, HES1, HES4, HEY2, HEYL, HGSNAT, HIGD2A, HINT1, HIP1, HIPK2, HLF, HMG20B, HMGB1, HMGCS1, HMGN5, HNRNPH3, HOOK2, HOXA7, HOXB2, HOXB4, HOXB7, HPCAL1, HPF1, HR, HRC, HS1BP3, HSD17B6, HSDL2, HSPB1, HSPB2, HSPB7, HTATIP2, HTATSF1, HTRA2, IARS2, ICE1, ID4, IDH3A, IDS, IFITM2, IFT172, IFT38, IFT54, IFT74, IFT81, IFT88, IGBP1, IGF1R, IGFBP5, IGFBP7, IK, IL16, IL17RE, INF2, ING1, ING4, INO80, INO80C, INPP4B, INPP5A, INTS1, INTS10, INTS12, INTU, IP6K3, IPO5, IPO7, IQCK, IQGAP1, IRAG1, IRAK1, IREB2, IRF2BP1, ISCU, ISYNA1, ITGA10, ITGA3, ITGA4, ITGA7, ITGB1, ITIH3, ITPR1, JADE1, JADE2, JAG1, JAK1, JAK2, JOSD2, JPH2, JPT2, JUP, KALRN, KANK1, KANK2, KANK3, KANSL1L, KANSL2, KAT5, KBTBD2, KCNA5, KCNAB1, KCNC4, KCNMA1, KCNMB1, KCNMB4, KCNT1, KCTD11, KCTD6, KGD4, KHDC4, KIAA0232, KIAA0930, KIAA1671, KIF1C, KIF3A, KLC1, KLC4, KLF11, KLF8, KLHDC10, KLHL22, KLHL23, KLHL28, KLHL42, KMT2B, KMT2D, KPNA5, KRAS, KRCC1, KRR1, KRT18, KTN1, KXD1, KYAT1, KYAT3, LAGE3, LAMA5, LAMTOR1, LAMTOR2, LAMTOR3, LAMTOR4, LAMTOR5, LARP4B, LARP7, LATS2, LAYN, LDAF1, LDB3, LDOC1, LGALS1, LGALSL, LGI4, LGR6, LIMS2, LIX1L, LMO4, LMOD1, LNP1, LNPEP, LNPK, LOC102724023, LPIN3, LPP, LRIG2, LRP10, LRRCC1, LSM3, LSM4, LSM5, LSM7, LSM8, LSR, LTA4H, LTBP1, LUC7L2, LYPLA1, LYRM1, LYRM2, LYRM4, LYRM7, LYRM9, M6PR, MACROH2A1, MAF1, MAGEF1, MAGOH, MAML3, MAN2A1, MANBA, MAOA, MAP1B, MAP1LC3A, MAP1LC3B2, MAP2, MAP3K13, MAP3K20, MAP3K3, MAP3K7CL, MAP4, MAP4K4, MAP6, MAP7D3, MAPKBP1, MAPRE2, MARK2, MBD2, MBD3, MBNL1, MBOAT2, MBP, MBTPS1, MCAM, MCC, MCRIP1, MDM2, MEA1, MECR, MED11, MED12, MED13L, MED14, MED15, MED16, MED17, MEF2C, MEF2D, MEGF6, MEMO1, MEOX2, MERTK, METAP1, METRN, METTL16, METTL26, METTL5, MFGE8, MFSD11, MFSD6, MGLL, MGP, MGST2, MGST3, MIB1, MICAL1, MICAL2, MICAL3, MICOS13, MICU1, MICU3, MINDY1, MIS12, MKLN1, MKNK1, MLEC, MLLT1, MLLT3, MLST8, MLX, MMGT1, MNAT1, MOB2, MOB3A, MOB4, MOCS1, MOCS2, MORN2, MOSPD3, MPC1, MPDZ, MPHOSPH8, MPLKIP, MPP1, MPRIP, MPST, MRAS, MRPL1, MRPL11, MRPL16, MRPL18, MRPL23, MRPL24, MRPL33, MRPL34, MRPL36, MRPL37, MRPL41, MRPL42, MRPL44, MRPL50, MRPL51, MRPL52, MRPL55, MRPL57, MRPS10, MRPS16, MRPS18C, MRPS21, MRPS23, MRPS28, MRPS33, MRPS34, MRPS35, MRPS6, MRRF, MRTFB, MSL3, MSRB1, MSRB2, MSRB3, MT-ATP6, MT-ATP8, MT-CO1, MT-CO2, MT-CO3, MT-CYB, MT-ND1, MT-ND2, MT-ND3, MT-ND4, MT-ND4L, MT-ND5, MT-ND6, MT1F, MTCH1, MTHFD2, MTIF3, MTLN, MTMR2, MTMR4, MXI1, MYCBP2, MYH10, MYH11, MYH9, MYL12A, MYL6, MYL9, MYLIP, MYLK, MYO1C, MYO1D, MYOCD, MYOZ1, MZF1, MZT2B, NAA10, NAA16, NAA38, NAALADL1, NACA, NACC2, NADK2, NADSYN1, NAE1, NAP1L4, NAPG, NARS1, NBDY, NBPF15, NBPF20, NCBP2, NCBP2AS2, NCKAP1, NCOA5, NDUFA1, NDUFA11, NDUFA12, NDUFA2, NDUFAB1, NDUFAF2, NDUFAF3, NDUFAF4, NDUFAF8, NDUFB1, NDUFB10, NDUFB11, NDUFB2, NDUFB3, NDUFB4, NDUFB6, NDUFB7, NDUFB8, NDUFB9, NDUFC1, NDUFS4, NDUFS5, NDUFS6, NDUFS7, NDUFS8, NDUFV3, NECAB1, NEK7, NEK9, NEO1, NES, NET1, NEXN, NF1, NFASC, NFATC2IP, NFIB, NFRKB, NGRN, NHLRC2, NHP2, NIBAN1, NIBAN2, NIPAL3, NIPSNAP3A, NKAPD1, NKD1, NLE1, NLRP1, NME1, NME3, NME4, NME6, NMRK1, NOL3, NOL7, NOL8, NOL9, NOP10, NOP53, NOSIP, NOTCH1, NOTCH3, NPAT, NPEPPS, NPNT, NPR3, NQO2, NR1D2, NR2C2, NR2C2AP, NR2F2, NRBP2, NRGN, NRIP2, NSA2, NSFL1C, NSRP1, NT5C, NT5C2, NT5DC2, NT5DC3, NTF3, NTHL1, NTN4, NTRK2, NTRK3, NUCKS1, NUDC, NUDCD3, NUDT1, NUDT2, NUDT4, NUDT5, NUP42, NUP62, NUP85, NUP88, NUPR1, NUTF2, NXPE3, NXPH3, OARD1, OAZ2, OBSL1, OGA, OGFOD1, OGFRL1, OGG1, OLA1, ORAI3, ORC3, ORMDL3, OSBPL9, OSGEPL1, OST4, OTUD5, OTUD7B, PABIR1, PAIP1, PAK2, PALLD, PAPSS1, PARD6B, PARK7, PARM1, PARP4, PAWR, PBXIP1, PCBD1, PCGF5, PCMTD1, PCNP, PCYT2, PDCD5, PDE1A, PDE2A, PDE3A, PDE4A, PDE4DIP, PDE6D, PDE7A, PDE8A, PDGFA, PDIA5, PDK3, PDK4, PDLIM3, PDLIM5, PDLIM7, PDPR, PDRG1, PDZD4, PEA15, PEBP1, PEDS1, PELI1, PET100, PEX26, PEX39, PEX6, PFDN4, PFDN5, PFN1, PFN2, PGAM5, PGF, PGM5, PGRMC2, PHB1, PHC3, PHF12, PHF5A, PHGDH, PHIP, PHKB, PHLDA3, PHPT1, PHYHD1, PICALM, PIGBOS1, PIGO, PIGQ, PIGS, PIGU, PIGX, PIK3CA, PIK3R1, PIK3R4, PIN1, PIN4, PIP4K2A, PIP4K2C, PITPNA, PITPNB, PJA2, PKM, PLAAT3, PLAC9, PLBD2, PLCB4, PLCD1, PLCG1, PLD1, PLEKHA4, PLEKHG2, PLEKHG3, PLEKHH3, PLEKHJ1, PLEKHO1, PLN, PLP2, PLPBP, PLPPR2, PLS3, PLXNB1, PLXNB2, PMF1, PMM1, PMPCA, PMVK, PNKD, PNMA1, PNPLA4, POGLUT3, POLD4, POLE4, POLR1D, POLR2B, POLR2I, POLR2J, POLR2L, POLR3A, POLR3GL, POLRMT, POMP, POU6F1, PPA2, PPARA, PPARGC1A, PPFIBP1, PPHLN1, PPIH, PPIL3, PPM1A, PPM1B, PPM1G, PPM1L, PPP1CB, PPP1CC, PPP1R12A, PPP1R12B, PPP1R14A, PPP1R16A, PPP1R21, PPP1R35, PPP1R9A, PPP2R1B, PPP2R5E, PPP3CB, PPP3CC, PPP6C, PQBP1, PRDM16, PREX1, PRKAA1, PRKAA2, PRKAB2, PRKACA, PRKACB, PRKAG2, PRKCD, PRKRA, PRMT2, PRMT2IP, PRPF6, PRR14, PRRT2, PSENEN, PSMA7, PSMB6, PSMC3, PSMD1, PSMD2, PSMD4, PSMD8, PSMG2, PSMG4, PTAR1, PTCD2, PTCD3, PTER, PTGES2, PTGR3, PTH1R, PTK2, PTMA, PTMS, PTOV1, PTPN11, PTPN14, PTPN18, PTPRD, PTPRU, PUM2, PVR, PXDN, PXMP2, PXMP4, PYCR2, PYGB, PYGM, PYGO2, QDPR, QKI, QTMAN, R3HCC1, RAB11FIP1, RAB18, RAB1B, RAB20, RAB29, RAB2A, RAB30, RAB34, RAB3GAP1, RAB3GAP2, RAB5IF, RAB6A, RABEP1, RABGAP1, RABGEF1, RAD23A, RAD23B, RAD50, RALBP1, RALY, RAMP1, RAP1A, RAP1GDS1, RAP2A, RAPGEF6, RARG, RASAL2, RASGRP2, RASL11A, RASL12, RASSF3, RB1, RB1CC1, RBBP4, RBFOX2, RBIS, RBL2, RBM19, RBM20, RBM22, RBM41, RBM42, RBM43, RBM8A, RBMX2, RBPJ, RBPMS, RBPMS2, RBX1, RCAN2, RCHY1, RCL1, RCOR3, REEP3, RELCH, RERGL, RESF1, RETREG1, RFC1, RFTN2, RGL3, RGMA, RGS19, RGS6, RGS7BP, RGS9, RHOA, RHOQ, RHOT1, RIC3, RILPL1, RILPL2, RIMKLB, RIOK2, RIPOR2, RLIG1, RMDN1, RMND5A, RNASEH2C, RNASEK, RNF112, RNF114, RNF121, RNF141, RNF144B, RNF180, RNF181, RNF20, RNF220, RNF38, RNF41, RNF7, RNPEP, ROBO3, ROCK1, ROCK2, ROGDI, ROMO1, RPE, RPL10, RPL10A, RPL11, RPL12, RPL13, RPL13A, RPL14, RPL15, RPL18, RPL18A, RPL19, RPL21, RPL22, RPL23, RPL23A, RPL24, RPL27, RPL27A, RPL28, RPL29, RPL3, RPL30, RPL31, RPL32, RPL34, RPL35, RPL35A, RPL36, RPL36AL, RPL37, RPL37A, RPL38, RPL39, RPL4, RPL41, RPL5, RPL6, RPL7, RPL8, RPLP1, RPLP2, RPP25L, RPRD2, RPS11, RPS12, RPS13, RPS14, RPS15, RPS15A, RPS16, RPS19, RPS19BP1, RPS2, RPS20, RPS21, RPS23, RPS24, RPS25, RPS27, RPS27A, RPS27L, RPS28, RPS29, RPS3, RPS3A, RPS4X, RPS4Y1, RPS5, RPS6, RPS7, RPS8, RPSA2, RPUSD3, RRAD, RRAS, RRP8, RSBN1L, RSF1, RSPH3, RSRC1, RSU1, RTF1, RTF2, RTL6, RTL8B, RUBCN, RWDD2B, RXRA, S100A6, SACS, SAFB, SAMD4B, SAMM50, SAP18, SAP30, SAP30BP, SAV1, SBDS, SBF2, SBSPON, SCAF1, SCFD1, SCNM1, SCRN3, SDHAF1, SDHAF3, SEC11C, SEC61G, SEC62, SELENOH, SELENOK, SELENOM, SELENOO, SELENOW, SEM1, SEMA5B, SEPHS1, SEPTIN7, SEPTIN8, SERF2, SERGEF, SERINC1, SERPINB1, SERPINI1, SERTAD2, SESN1, SETD3, SETD7, SETMAR, SF3A1, SF3B1, SF3B3, SF3B5, SFXN5, SGCA, SGF29, SGK3, SGSH, SGSM2, SH2B1, SH3BGRL, SH3GLB2, SH3RF3, SHC2, SHISA4, SHKBP1, SIGIRR, SIK3, SIPA1L2, SIRT3, SIVA1, SKA2, SKAP2, SKIC3, SKP1, SLAIN2, SLC11A2, SLC20A2, SLC25A12, SLC25A28, SLC25A36, SLC25A4, SLC25A45, SLC27A1, SLC27A5, SLC2A4, SLC2A4RG, SLC35A3, SLC38A1, SLC39A11, SLC39A6, SLC5A3, SLC68A1, SLC71A2, SLC7A2, SLC7A8, SLC8A1, SLC9D1, SLIRP, SLIT3, SLMAP, SLX9, SMAD5, SMAD9, SMAP1, SMAP2, SMARCC1, SMARCD3, SMC3, SMG5, SMG7, SMG9, SMIM10, SMIM12, SMIM19, SMIM29, SMIM30, SMIM7, SMOC2, SMTN, SNAP23, SNAPC2, SNAPC3, SNAPC5, SNCG, SNF8, SNRNP200, SNRNP25, SNRNP35, SNRPC, SNRPD2, SNRPD3, SNRPE, SNRPF, SNRPG, SNRPN, SNTA1, SNX18, SNX24, SNX29, SNX6, SNX7, SOD1, SOD3, SORBS1, SORBS2, SORBS3, SORT1, SOS1, SOX13, SOX6, SP3, SPATS2L, SPDYA, SPEG, SPOP, SPRYD3, SPRYD7, SPTB, SREBF2, SRGAP2C, SRL, SRP14, SRP68, SRP72, SSB, SSBP3, SSBP4, SSH1, SSNA1, SSRP1, SSU72, ST13, ST3GAL2, ST3GAL3, ST6GAL1, ST7, STARD4, STARD9, STAT5B, STK16, STK38L, STK4, STOML2, STON1, STRN4, STUB1, STUM, STX10, STX7, STX8, STYX, SUDS3, SUN2, SUPT20H, SUPT5H, SUPT7L, SUSD2, SUSD5, SVBP, SVIL, SVIP, SWI5, SYCP3, SYDE2, SYF2, SYNE2, SYNGR2, SYNJ2BP, SYNPO, SYNPO2, SYT11, SYTL2, SZRD1, TAB1, TAB2, TACC2, TADA3, TAF1, TAF2, TAF3, TAF9B, TAGLN, TALDO1, TAPBP, TARDBP, TASOR, TASP1, TAX1BP1, TBC1D1, TBC1D17, TBC1D5, TBCK, TBK1, TBL1X, TBX2, TCEA1, TCEAL1, TCEAL3, TCEAL4, TCF7L1, TCTA, TDP2, TEAD3, TENT5B, TERF1, TEX261, TFIP11, TGFB1I1, TGFB2, TGM2, TGOLN2, THAP3, THAP4, THAP7, THEM4, THOC5, THOC6, THRA, THRB, THSD4, THYN1, TIAL1, TIMCC, TIMM10, TIMM17B, TIMM29, TIMM8B, TINAGL1, TIPE3, TJAP1, TLCD5, TLE4, TLK2, TLN1, TM4SF1, TM9SF3, TMED3, TMEM106C, TMEM107, TMEM129, TMEM131L, TMEM134, TMEM14A, TMEM167A, TMEM167B, TMEM203, TMEM208, TMEM209, TMEM219, TMEM220, TMEM245, TMEM25, TMEM38B, TMEM65, TMEM68, TMEM80, TMOD1, TMSB4X, TMUB1, TMX3, TNFAIP8, TNNC1, TNNT2, TNPO3, TNRC18, TNRC6A, TNS1, TOB1, TOB2, TOMM22, TOMM7, TOMM70, TOP2B, TOPORS, TOR1B, TOX4, TP53BP2, TP53I11, TP53I3, TP53INP2, TPCN2, TPD52L2, TPM1, TPM2, TPPP3, TPRG1L, TPRKB, TPT1, TRADD, TRAK1, TRAK2, TRAP1, TRAPPC1, TRAPPC10, TRAPPC11, TRAPPC2, TRAPPC2B, TRAPPC2L, TRAPPC3, TRIM3, TRIM38, TRIM4, TRIM44, TRIM5, TRIM56, TRIP12, TRIP4, TRMT1, TRMT112, TRMT6, TRMU, TRNP1, TSC2, TSC22D4, TSEN15, TSLIG1, TSLIG3C, TSPAN2, TSPO, TSR2, TSR3, TSTD3P, TTC1, TTC38, TTLL7, TTN, TUBG1, TULP3, TUSC2, TVP23B, TWSG1, TXNDC16, TXNDC17, TXNL4A, TYK2, UBA1, UBA2, UBA52, UBAC1, UBE2H, UBE2Z, UBE3A, UBL4A, UBL5, UBLCP1, UBR3, UBXN1, UBXN2B, UCK1, UEVLD, UFC1, UFD1, UIMC1, UNC119, UNC45A, UNC45B, UNK, UPF3A, UQCC2, UQCC4, UQCC5, UQCR10, UQCR11, UQCRB, UQCRH, UQCRQ, USE1, USF2, USP12, USP13, USP16, USP2, USP20, USP3, USP34, USP40, USP5, USP9X, UTP20, UVRAG, UXT, VAMP3, VAMP4, VAMP8, VAPB, VAT1, VCL, VEGFB, VEZF1, VGLL3, VGLL4, VHL, VMA21, VPS13A, VPS28, VPS29, VPS39, VPS41, VPS45, VPS4B, VPS54, VPS72, VRK2, VSIG10, VTI1A, VTI1B, VTN, WAC, WARS2, WASF2, WASHC1, WASHC2A, WASHC2C, WASHC4, WBP11, WDR1, WDR20, WDR25, WDR41, WDR54, WDR70, WFDC1, WFDC2, WHAMM, WIPF1, WIPF2, WIPI2, WSB2, WTIP, WWP2, XTBD1, YBX1, YEATS4, YIPF5, YPEL2, YPEL3, YWHAB, YWHAH, YY1, ZBED5, ZBTB10, ZBTB16, ZBTB40, ZBTB48, ZBTB7C, ZBTB8A, ZC2HC1A, ZC3H13, ZC3H4, ZC3H6, ZC3H7B, ZC3H8, ZCCHC10, ZCCHC17, ZCCHC2, ZCCHC24, ZCRB1, ZDHHC16, ZDHHC17, ZDHHC2, ZDHHC3, ZDHHC5, ZDHHC7, ZEB1, ZEB2, ZFAND1, ZFAND2A, ZFAND6, ZFHX3, ZFP91, ZFPL1, ZFYVE19, ZFYVE21, ZHX1, ZKSCAN1, ZMAT2, ZMAT5, ZNF136, ZNF146, ZNF160, ZNF185, ZNF219, ZNF226, ZNF227, ZNF250, ZNF280D, ZNF292, ZNF326, ZNF333, ZNF33A, ZNF34, ZNF347, ZNF358, ZNF362, ZNF385B, ZNF429, ZNF444, ZNF493, ZNF511, ZNF524, ZNF532, ZNF548, ZNF549, ZNF559, ZNF580, ZNF583, ZNF585A, ZNF595, ZNF600, ZNF618, ZNF622, ZNF626, ZNF662, ZNF671, ZNF688, ZNF703, ZNF747, ZNF76, ZNF766, ZNF830, ZNF875, ZNF880, ZNHIT1, ZNHIT6, ZNRD2, ZSCAN26, ZSWIM8
Column: NIHMS1624031-supplement-1624031_Supp_Tab4.xlsx-Cluster_25_SS2-Airway_Smooth_Muscle
Caption: SCN7A and glutamate receptor GRIA1 suggest alveolar fibroblasts are excitable cells with glutamatergic input (**Supplementary Table 4**)

Genes (278): ABCC9, ACTA2, ACTB, ACTG1, ACTG2, ACTN1, ACTN4, ADAMTS5, ADGRF5, ADGRL3, ADIRF, AEBP1, AGT, ALDOA, ANXA6, AOPEP, AP3S1, ARHGAP1, ARHGAP15, ARHGDIB, ARLN, ARPC1A, ARPC1B, ARPC4, ATOH8, ATP5PO, BCAM, BGN, BST2, C12orf75, C1orf198, CALCRL, CALD1, CALM2, CAMLG, CAV1, CAV2, CAVIN1, CAVIN3, CBX6, CCDC107, CCL21, CD151, CD36, CD59, CDH6, CETN2, CFL2, CHCHD10, CHRD, CITED2, CNN1, CNN3, COCH, COL12A1, COL14A1, COL21A1, COMMD6, COX4I2, COXFA4, CPE, CRIM1, CRIP1, CRIP2, CRYAB, CSDE1, CSRP1, CTHRC1, CYB5R3, CYFIP2, CYP4X1, CZIB, DCTN2, DES, DSTN, ECRG4, EEF1A1, EEF1D, EEF2, EFHD1, EGFL6, EHD2, EIF3H, EIF3L, EIF4B, EPAS1, EPDR1, EPS8, ESAM, EZR, FABP4, FABP5, FHL2, FHL5, FILIP1L, FLNA, FMOD, FOXS1, FRZB, FXYD1, GATM, GGT5, GJC1, GRK5, GRP, GUCY1A1, GUCY1A2, GUCY1B1, GYG1, H2AJ, HCFC1R1, HDAC1, HES4, HEYL, HOPX, HSDL2, HSPA2, HSPB1, HSPB2, HSPB6, HTRA1, ID4, IFITM1, IGFBP5, IGFBP7, ILK, INPP4B, IRAG1, ISCU, ISYNA1, ITGA1, ITGB1, JAG1, KCNJ8, KRT18, LASP1, LDHB, LGI4, LIMS2, LMOD1, LOC728392, LPP, LRRC32, LURAP1L, MAP1B, MAP3K20, MAP3K7CL, MCAM, MEF2C, MGST3, MOCS1, MPRIP, MRGPRF, MRPS6, MSRB3, MYH11, MYH9, MYL12A, MYL12B, MYL6, MYL9, MYLIP, MYLK, MYO1B, MYOZ1, NACA, NDRG2, NDUFB8, NES, NEURL1B, NEXN, NME4, NOP53, NOTCH3, NPR3, NR2F2, NTN4, NTRK3, OAZ2, OLFML2B, PACSIN2, PARM1, PCID2, PDGFA, PDLIM1, PDLIM2, PDLIM5, PDLIM7, PEBP1, PELO, PERP, PFN2, PGAM1, PLAC9, PLS3, PNMA1, PPIA, PPP1R12A, PPP1R12B, PPP1R14A, PRSS23, PRSS35, PSME1, PTK2, PTMA, PTMS, RASGRP2, RBPMS, RCAN2, RCSD1, REM1, RGS16, RGS5, ROCK1, RPL10A, RPL14, RPL15, RPL18, RPL18A, RPL21, RPL22, RPL27A, RPL3, RPL36AL, RPL4, RPL6, RPL7, RPS16, RPS27A, RPS27L, RPS3A, RPS4X, RPS6, RPS7, RPS8, RRAD, RSU1, S100A11, SDC2, SELENOM, SELENOW, SEMA5A, SEPTIN4, SEPTIN7, SH3BGRL, SKP1, SLIT3, SMARCD3, SMC6, SMIM10, SNCG, SOD3, SORBS3, ST6GALNAC6, SYNPO2, SYTL2, TAGLN, TCEAL4, TGFB1I1, TGFBI, THY1, TINAGL1, TM4SF1, TMEM106C, TMSB4X, TPM1, TPM2, TPM4, TPPP3, TPT1, TRIL, UBE2E2, UQCRB, VASP, VTN, WDR1, WFDC1, ZEB2
Column: NIHMS1624031-supplement-1624031_Supp_Tab4.xlsx-Cluster_26-Vascular_Smooth_Muscle
Caption: SCN7A and glutamate receptor GRIA1 suggest alveolar fibroblasts are excitable cells with glutamatergic input (**Supplementary Table 4**)

Paper: PMC7704697 (part 12 of 30)
